Paper: PMC12783637
Source: Rummagene, which extracts columns of genes from supplementary tables. Genes are given as human symbols even where the study used another organism, and not in the table's order.

Column: 41598_2025_Article_23001.nxml-Table_2-Unnamed_0
Genes (7): CD274 CD8A GAPDH GZMB LAG3 PDCD1LG2 TIGIT
